Paper: PMC2998288
Source: Rummagene, which extracts columns of genes from supplementary tables. Genes are given as human symbols even where the study used another organism, and not in the table's order.

Column: v1.xml-Table_1-Cellular_Location
Genes (10): NOD2, TLR3, TLR10, TLR9, TLR2, TLR5, TLR6, TLR8, TLR4, TLR7
